Paper: PMC8803678
Gene lists read by software from the paper's tables and supplementary files (Rummagene). Names were converted to human gene symbols, whatever the organism studied; row order is not kept.

Column: 438_2021_1842_MOESM2_ESM.xlsx-priv_hom_prot_chang_var_case_1-Unnamed_7
Caption: Supplementary file2 (XLSX 9596 KB)
Genes (44): ABCB5, AMDHD2, B3GNT6, CFAP92, CREBBP, DNASE1L2, DSG4, ERICH3, FARS2, FARSA, FHOD3, GCSH, GLI3, GREB1, GRID1, HEG1, HMCN2, HS3ST1, IFT122, IFT22, IL17B, KIF26B, LAMA4, LMNTD2, LRRC4C, LRRIQ3, MYPN, PKD1L2, PRKDC, PTPRZ1, RBP3, SCAF1, SERPINB6, SNED1, TBC1D9, TEDC2, TEX48, THADA, TMEM132A, TMEM151B, TMEM63A, UBE2U, VWA3B, VWDE

Column: 438_2021_1842_MOESM2_ESM.xlsx-priv_hom_prot_chang_var_case_2-Unnamed_7
Caption: Supplementary file2 (XLSX 9596 KB)
Genes (65): ABCA1, ACY3, AHNAK, AKR1C3, APOE, AVPR1A, BCAT2, BEND2, CCDC9, CDC7, CEP76, CNDP1, CTBS, DCAF10, DDX21, DDX60, DNAJB8, DSG4, EFCAB6, EIF3L, FAM151A, FLRT1, FNDC7, HAP1, HFM1, HSPB9, INTU, KCNK7, LRTM3, MAP3K11, MAP9, MEI1, MTOR, MUC4, MUC5B, MYH7B, MYOM1, MYOM2, NAA35, NAPSA, NFYB, OPTN, OTUD1, OVGP1, PCDH18, PCDH19, PKD1L1, PLCB3, PLEKHG2, PLIN4, RASGEF1C, RBM14, RNF32, SH3BGRL2, SMC2, SOWAHA, SPACA6, SSX2IP, TAF1C, TBX10, TMEM114, TNFRSF13C, UBC, UBE2U, ZMYND8
